Gene lists read by software from the paper's tables and supplementary files (Rummagene). Names were converted to human gene symbols, whatever the organism studied; row order is not kept.

Genes (7): ACTB GBP1 IFIT1 IFIT3 ISG15 OASL RSAD2
Column: jir-18-13835.nxml-Table_1-Gene

Paper: PMC12518975
